Paper: PMC10937683
Source: Rummagene, which extracts columns of genes from supplementary tables. Genes are given as human symbols even where the study used another organism, and not in the table's order.

Column: 41698_2024_519_MOESM6_ESM.xlsx-Sheet1-gene
Genes (956): CNN1, CCDC6, SLC4A1, MKI67, GATM, FKBP9, FKBP4, EVL, FABP5, MAP7, APOE, ALDH7A1, PLG, AIFM1, HLA-B, S100A9, MNDA, NASP, IFI35, UBA7, FBLIM1, FBLN5, MYH11, PXDN, SDHB, CALD1, PITHD1, GGH, ATP5F1D, GDAP1, GMDS, GC, RENBP, H1-2, PDLIM2, TYMP, HMBS, CD74, DPYD, ACAT2, CP, MACROH2A2, NT5E, DHRS4, DHRS7, CLEC3B, GSTM2, NME3, GSTZ1, CRIP1, PGAM5, SERPINB9, SPATS2L, ABHD14B, GSTM3, UBE2H, MYO1G, ALDH6A1, IFIT2, PEA15, ITIH3, NQO1, HMGA2, TXN, AEBP1, C2, C7, VIM, PLS3, KRT23, TAPBP, HSPG2, LRRC59, MMP2, GBP2, HDHD3, CPNE1, NDUFS4, S100A4, PMM2, OPLAH, H1-0, MPO, LYZ, IFI16, APOA1, COL4A2, PLD3, AKR1C3, COL14A1, PYCARD, USP13, LXN, CRABP1, C4BPA, DPYSL3, FKBP10, ETHE1, CALB2, COL1A1, KRT1, GALK2, ECI1, THSD4, HLA-DRA, NT5DC1, CDH1, LBR, LACTB2, SLC1A5, KIF1A, ATAD3B, P4HA2, C4A, COMP, PSME2, HPR, SOD1, CD2AP, LMCD1, SAA4, AKAP12, PDCD5, PLEC, LAMA3, PPCS, UBR7, TAP1, COL11A1, HP1BP3, DCN, ASRGL1, PITRM1, IFIT1, DEK, PRDX2, CNN3, OGN, FOLR1, COL15A1, HRG, TAGLN2, MAP1B, FLNA, NNT, ACSF2, PGK1, PALLD, THBS2, PHPT1, SORT1, PLEKHO2, CAMK1D, PRNP, TPD52, MSLN, CHL1, NEXN, EFEMP2, AK1, MCM4, ALDH1A1, LYPLA2, PGK2, ITGB4, DCXR, TRIM21, TP53I3, OLFML1, PZP, MMP14, SLC2A1, SAMD9L, C1S, ARSA, CD47, SAMD9, RDH13, SCARB2, ITGAX, RCN3, TGFB1I1, PYCR1, C9, ANXA2, BPHL, TRMT10C, ABHD11, TNXB, PKP2, ALDH5A1, HEXA, THEM6, COL5A2, TFRC, CFB, NT5DC2, NME2, NDUFA6, ALDH1B1, HPX, GBP4, KRT19, HNMT, S100A8, OAT, GSTO1, CBR1, HBA1, S100A10, BPNT1, ERP29, ITGA1, HLA-C, FN1, FBLN2, CTNNA2, HDGF, PRTN3, SORD, H1-5, MCM6, PGLYRP2, DDX60, TRIM22, TKT, TSPYL5, ERLIN2, AK2, DDAH2, CCDC90B, SSRP1, CPT2, LAMB3, TTR, ACADSB, MECP2, SYK, CSTB, MTAP, MYL9, PDLIM4, IGF2BP3, KRT15, GLO1, LIMA1, S100A13, CD9, LHPP, GGT5, CSRP2, COL8A1, OAS2, CILP, VTN, HEBP2, PCYT2, ISYNA1, GSDMD, S100A14, FKBP5, SP100, CTSG, HBD, OXCT1, NUCKS1, SLC16A1, RNF213, DBI, STMN1, CASP1, HCLS1, NUCLEOLIN, PSMB10, CRYZ, HIBCH, CLMN, SULT1A1, SHMT2, KRT7, SHMT1, EPS8L2, TAGLN, MROH1, TMOD1, HMCN1, SFN, APOC3, FHL3, FKBP7, FLNC, NIBAN1, CHCHD6, SH3BGRL, EFHD1, PCDH1, HKDC1, LRG1, EMILIN2, GNS, TPM4, CTSZ, TSTD1, CIRBP, ERAP2, CAST, CDH6, GRPEL1, ITIH4, UCHL1, MXRA5, FGB, CALR, LGALS1, TACSTD2, TALDO1, SERPIND1, BASP1, FUCA1, H1-10, APRT, THUMPD1, SUB1, TPPP3, COL6A1, UAP1L1, MYLK, AKR1A1, EPPK1, ELMO1, RANBP1, AHNAK2, PGD, SPTB, C8G, BCAT1, SERPINB1, DSP, BLMH, CHMP1B, BZW2, FDX1, SMPDL3B, REEP5, LGALS9, ANP32B, OCIAD2, THBS3, ENPP1, ALDH1L2, RHPN2, EPS8L1, PARP1, PMVK, PDCD6, CMBL, TIMP1, PTER, MX1, TNC, BPGM, MYOF, EMILIN1, MECOM, AFM, BAG2, DNPH1, FGG, TRIM47, DSC2, MYO5B, MYH10, F9, ATP1B1, HSDL2, HMGB3, ATAD3A, NTMT1, COA7, H1-4, BDH1, ACO1, VDAC2, ANXA5, CPVL, ITGAV, GATD3, CTSS, LUM, HDHD2, DHCR7, HLA-DPB1, COX7A2, ANXA1, SET, FTL, NENF, SMS, NACC1, BAIAP2, KCTD12, DEPTOR, CAPN5, RCN1, PON2, BIN2, F2, KRT13, NDRG2, RRAS, CASP4, ACAD9, APOL2, NCF2, NAMPT, SPARC, MSI1, HMGCL, CTSB, PRXL2A, ORM1, DOCK8, C3, TMLHE, ADK, ATP5IF1, PLIN2, NME1, ARHGAP4, GBP1, SERPINB6, PTGR1, XPO5, ECHS1, TNFAIP2, GRHPR, TECR, LAMB1, GFUS, C8B, ITGA6, ANPEP, ANK1, LPCAT1, SCRN1, GBP5, HBB, EML2, PIR, ZNF185, ASPN, SUCLG2, PNP, CYP51A1, ACSS1, BCS1L, QPRT, CORO1C, CYC1, SPON1, FAHD1, CAPN2, P4HB, FKBP1A, MRC2, CMPK2, RAB31, PON1, LBP, PDLIM5, CDK1, CADM1, KRT75, FCGBP, TGM2, IL4I1, SLC75A1, STOM, MYEF2, HINT2, SH3BGRL3, NIPSNAP1, RNASET2, CPPED1, PPL, HBG2, HMGCS1, F13A1, POSTN, SAMHD1, LGALS3BP, COL3A1, P4HA1, KLKB1, CFI, FKBP11, FGL2, KYNU, RRM2B, PYGL, EPHX1, CDC37, RMDN1, LDHB, NCEH1, HSPD1, CNDP2, GPX3, DLD, CAP2, PPIF, ALB, FBLN1, SSBP1, GPNMB, DPP7, FERMT3, TF, TOP2A, FAP, GOT2, SLC25A4, CRP, SLC25A3, SLC34A2, CYB5A, MARCKSL1, B2M, CD14, MUC1, FTH1, ME1, MATN2, BCAP31, TXNDC5, ITIH2, ADIRF, SRP14, GGPS1, HEBP1, PSME1, HSD17B8, CA1, LRP1, SORBS1, DCTPP1, ATP5PF, HTATIP2, LTBP3, OGDHL, LTF, NT5C3A, C1R, MCM7, CBR4, AFG3L2, PLTP, SLC39A14, TAP2, APOA2, ITGA5, HYOU1, COL1A2, C5, MINPP1, REXO2, EFEMP1, MYO1F, HMGN2, STAT1, GPD2, LPXN, TPMT, HLA-E, NTPCR, TST, CTSD, EPB41L2, IDH2, PROS1, NDRG1, SYNPO, APOD, PDCD4, CLGN, S100A6, LTBP2, AOC3, GSTP1, AGT, NSFL1C, CNPY3, CAPS, ALDH3A2, LCP1, MYO1B, TMT1A, GFAP, LAMA4, SERPINF2, EVPL, CRYAB, NMI, DCK, PDLIM3, KRT8, PRKCA, IDH1, ETFA, ASS1, AHSG, PPA1, IFIT3, FUCA2, SERPINF1, AK3, ENPP4, SNX18, HINT1, NUDT5, ITPA, HSPA12A, LTBP1, SOD2, ARL3, NCALD, ALCAM, CKMT1A, TMSB4X, PAFAH1B3, ALDH2, GSTT1, PYCR2, GOT1, PLOD2, CBR3, SRSF9, SLC25A13, VAV1, IKBIP, CDH2, CA2, OAS1, GLRX5, GIMAP4, MAP2, GM2A, PRDX6, HSPH1, ADI1, HLA-DRB5, PRKCI, CKB, FBN3, GPC4, MUC16, TGFBI, SCLY, FCER1G, BCAM, HADH, HLA-A, KRT5, COL12A1, SERPINA1, ACSL1, CGN, CFH, SERPINA3, TMT1B, ATPAF1, RCN2, HSPB1, ITGB5, RCC2, C8A, SORBS2, KRT72, C1QB, HPRT1, C6, TPM1, PHGDH, NOLC1, IGF2BP2, KRT6A, MVP, APOB, UQCRC1, FH, MCAM, ARHGDIA, MARCKS, ADA, GUK1, DES, NID1, ARHGDIB, PKP3, FMNL1, CRELD1, HMGN4, BDH2, GLUL, AHCY, DNMT1, SYNPO2, ICAM1, DPT, PPIC, PGAM1, PRKAR2B, NDUFAF4, ABAT, PFN1, ECHDC3, MSH6, PPP1R18, KRT18, PSAP, PTPRC, KRT17, G6PD, ACADS, IRF9, PTGIS, PFKP, CNN2, HMGA1, RIGI, PSIP1, PDLIM7, ALDH9A1, FABP4, ITGAM, TPI1, DNAJC19, HLA-DRB3, HAT1, MAOB, SERPINA6, MDH2, THNSL1, GPC6, EFHD2, DHCR24, BST2, NUCB2, COTL1, FHIT, FBP1, DOCK2, LSP1, C4B, APEH, CDH11, IDH3G, COX6C, FIS1, HLA-DPA1, FHL1, EPCAM, GLDC, PTRHD1, SLC44A1, ANXA6, PKLR, ACOT7, IDH3A, KNG1, F12, PLS1, TRIP13, A2M, CKMT2, GLOD4, CYCS, PCK1, FMOD, TIMM8A, EPB41L1, GALM, CRIP2, CTHRC1, CRABP2, PRELP, SNCG, PODXL, LMNA, CRTAP, CD163, UQCRH, HP, MX2, ALDH1A3, PML, COL6A2, APCS, H1-3, TPM2, COL6A3, HTRA1, LAMC2, ANXA3, DDT, CKAP4, UHRF2, OAS3, COL2A1, OPA3, APOA4, COL4A1, S100A11, CBX5, HLA-DRB1, RBP1, GCDH, EHD2, TXNDC12, PDLIM1, ENO1, VCAN, OLFML3, TBCB, NUTF2, HSPE1, GCLC, RBM3, ALPL, KRT14, PRDX5, ANP32E, SPR, ITGB2, LAMC1, COL5A1, SERPINH1, KRT2, BLVRA, FABP3, PSAT1, CYBB, SRM, TATDN1, DHRS1, SLC25A10, PIP4K2C, FBN2, GPX7, CD38, AZGP1, UBE2L6, GSTK1, ITIH1, CPXM1, ISLR, WARS1, SERPINC1, BST1, TRMT1, EDF1, ISG15, S100A1, MCM3, KRT16, CLDN3, RPRD1A, ALOX5, PSMB9, GMPR, CASP6, THBS1, GALNT3, CD109, SNX9, CD44, VDAC3, COXFA4, RRM1, FBN1, TPD52L1, UQCRQ, FSCN1, FGA, LAD1, ATP1B3, SPINT1, APOL1, INA, MPST, SLC25A5, INPP5D, CHI3L1, NNMT, CRMP1, VCAM1, CORO1A, PDIA4, SLC29A1, PCNA, SLC25A22, NAPRT, SPTA1, ORM2, GPX8, PFN2, IVD, LAP3, ACSS3, WBP2, MAOA, SERPINA4, CTPS1, GALNS, FLNB, SPINT2, GGCT, CXADR, KRT3, APOC1, PTGS1, LGALS3, DPCD, SLC16A3, PLEK, KRT4, ACO2, TIMCC, LTA4H, SELENBP1, NBEA, CAV1, ECM1, NUBPL, NDUFA8, S100A2, BGN, FDFT1, ADH1B, FHL2, MANF, PGM1, SLC25A6, AKR1B1, KRT79, GALE, CALU, NCAM1, C8orf82, SORBS3, FUT8, IAH1, PHF6, IGLL5, NHERF1, FAM162A

Column: 41698_2024_519_MOESM7_ESM.xlsx-Sheet1-Gene
Genes (649): PSMA7, SCPEP1, PNPT1, NFIA, RUVBL2, EXTL3, MRPS28, MAPRE2, MMP14, P3H3, IRF6, MPI, DAB2, RUNX2, KCMF1, TOMM34, VSNL1, DCUN1D1, FBLIM1, UPP1, PDGFRA, CCDC117, ACTN1, NT5E, UBA3, STRBP, PEX19, MAP2K6, SSH1, NOL10, FARSA, TLN1, SDE2, PREP, CDC73, LAS1L, HEPH, FUCA2, HOOK3, API5, RFC4, ITGAV, LMNA, CSRP2, EIF4A2, ANO6, PRMT1, AHSA1, HSDL2, MYO1F, SH3BP4, HSPG2, SULF1, PPFIBP1, PSMD11, DDX47, VCAM1, ASPN, GGPS1, NIPSNAP2, MED25, HNRNPK, GALNT10, TRMT1, SYNE3, BCAP29, SIPA1, COLEC12, WDCP, GANAB, IKBIP, PDLIM5, IRAG1, GGT5, PRKAR1A, ITGAX, NUDT14, CDK11B, JCAD, CMBL, SORBS1, DNAJC16, PIBF1, FOSL2, ISCU, TBXAS1, GSN, LMF2, PFN2, CLTB, RTRAF, TGM2, ATXN1, HNRNPC, TAGLN, DNAJA1, GAS7, C2orf69, STK35, TPCN1, MYL6, DDB1, CAPS, FBXO11, NOP2, PSMA5, ARHGEF17, IFT172, COMP, PTGIS, MMP11, CCT3, ATRIP, AFAP1, S100A10, POSTN, VIM, FBN1, PRKG1, SH3PXD2B, EIF2B2, THBS2, CHD1L, TKFC, PALLD, ADCY7, RAB31, SMYD3, CNN3, CRACD, COPZ2, CD44, ADRM1, ISLR, CCT4, GSTP1, WASHC4, IFT27, PMS1, MYL12A, TNC, ARHGAP30, ECM1, FXN, CHAMP1, DNAAF5, BPNT1, SERPINH1, HAUS7, ENPP1, CILP2, PTGR3, RNPEP, CMTM3, MYL9, PPP1R18, UBXN7, PREB, ADK, VKORC1, PPP1R12C, SH3GL1, YWHAQ, SLC16A1, ENTPD1, THBS1, RPS10, LMOD1, WDR12, HSPB8, FSCN1, SEC24D, EHBP1L1, SH3KBP1, LOX, DPYSL3, UTP4, SPARC, MYO1E, CAD, SELENOH, PSMC1, PTGR1, ACTA1, SNX9, NGEF, APOBR, PUM3, DOCK11, PDCD4, WASHC5, PEAK1, CMTR1, LYPLA2, CROT, SGCB, PTRHD1, SAAL1, RSU1, IFT54, GPATCH11, PLIN1, SF3B6, ANTXR1, TGFB1I1, MELTF, SSRP1, LPP, PARVA, CHEK2, TMCO6, MRPS10, FCGR1A, GALM, PICALM, EVL, PPIH, PPM1G, SGCD, ITGB5, CCDC80, ITGA5, KIF5A, DYNC2LI1, DDR1, FARSB, CNN2, PDIA4, ALDH1L2, SNRPC, EPCAM, U2AF1, FBLN2, PNMA1, RAI14, VCAN, NPNT, FAM114A1, PGRMC2, RRBP1, RENBP, EPB41L3, CAV1, HMGN5, NNMT, GAR1, RASA3, FHL3, XRCC6, SPECC1L, TBL1XR1, PRKCA, MYO1D, CHPF, IFT122, FKBP11, XXYLT1, KANK2, DGUOK, EFEMP1, MPRIP, ATP9B, TBC1D2B, MSH6, NAT10, GPNMB, FCER1G, MTMR2, MTAP, LACTB, LIMA1, RBP1, EFNB1, DCUN1D5, SF3B4, LRP1, NCKAP1L, ANK3, PDLIM3, CSRP1, FN1, JUNB, FAP, UBE2M, PUDP, P4HA2, SERBP1, TRIP10, PLEC, BMP1, TSN, EIF2B3, AHCY, LPCAT2, GCLC, TOM1, PLS3, SSB, RPA3, BAG3, CPSF7, ERG28, COL11A1, PDLIM7, GULP1, LRRC15, PLAA, MTMR6, INTS13, SORD, TUBB6, SEC24A, DIS3, TEX10, PGLS, ANKRD44, PXDC1, RTN1, CD109, RTN4, ACTBL2, C1QTNF3, MTPN, MICAL2, CYTH4, TIMP3, ENPP6, HSPA14, MTMR9, OSBPL5, COL10A1, ORC2, PAFAH1B3, AGL, SPECC1, HTATSF1, L3HYPDH, CUL1, PODN, COL6A6, SNX18, NEXN, MXRA8, JADE2, SUN2, SMS, TPP2, NIBAN1, CYP1B1, CDK5, UBXN1, LRRC1, ORC5, COL2A1, P3H4, DCPS, FLNA, LOXL1, LRWD1, MSH2, ISOC1, GPX8, RBM26, PCID2, PPOX, TPM1, NELFB, TPM4, GUCY1A1, SGCE, MYG1, OMD, ARPC1A, PRUNE1, MOXD1, MYLK, TSNAX, DCHS1, CFAP36, ITGA1, USP5, UPF3B, GFPT2, SEMA4B, DDX52, HTRA3, AKAP13, TPI1, HMCN1, LTA4H, FBLN1, FERMT2, GALNT5, ARHGEF18, SERINC3, SIGMAR1, ELP2, RPS28, ANTXR2, LCP2, NMRAL1, NIF3L1, ADAMTSL1, DDAH1, WDR77, ANKS1A, ANXA2, GNB4, PALM2AKAP2, STOML2, NAAA, HSP90AA1, CAV2, ROR2, NSUN4, TRMT5, PDLIM4, PALM, FUCA1, NUDT15, UCHL5, CSE1L, CERCAM, SBF1, PRMT5, SPATS2L, ZC3H11A, MLF1, PPM1B, FKBP4, GIMAP1, LCP1, PECAM1, LTBP2, SORBS3, ICAM1, NELFE, CAVIN3, FNDC3B, PIP5K1C, SAE1, APCS, UBA2, PLAT, MRI1, ALOX5, DDT, TUBB3, TMEM97, CEBPZ, AMDHD2, PDCD11, IL16, PHF5A, PBDC1, PDGFRB, WDR5, XPO1, SSBP1, DMXL1, EEA1, PPIL1, PUS10, TARS2, SNX29, TSTD1, CYB5R3, SH3D19, TACC1, TFB2M, TYROBP, SGTA, FCGR2A, UMPS, TANC2, SLC2A5, METTL13, PABPN1, E2F4, HDLBP, SNRPD2, RPA1, DDR2, DHX57, CORO1C, CCDC25, APBB1IP, SERPINF1, LUZP1, DNAJB6, COLEC11, GOLM2, MSR1, SFRP2, NOL6, OARD1, TRAF4, MRC2, UBAP2, CDC42EP1, RUNX1, BICC1, REPS1, COX7A1, LSG1, ABHD10, KRT6A, DHCR24, ABR, C1R, ITGB1, SVIL, PPP2R1A, LDHB, MYH9, LIMS1, SEC23A, ANXA5, STAT2, TRUB1, LIX1L, PIK3CD, HSP90AB1, RDH14, GLMN, TLR2, MAP4K5, XPNPEP3, AKAP17A, FMNL1, EIF2B5, ALDH1A3, CAVIN1, STK10, PSMD1, IFT38, PDGFRL, GJA1, PHGDH, MRPS14, ADIRF, WARS2, TNIP1, PPM1H, TXNRD1, MYO1C, PLXNC1, DES, ILK, OSBPL10, NEDD4, BST1, OTUB1, PRKAR1B, CES1, MMP2, PDLIM2, SYNE1, GIMAP4, CTHRC1, CUL4A, CALD1, ADH1B, MINDY4, TENM3, IFT70A, CCT2, DIP2C, COL16A1, SYNM, CDKN2A, EIF2B4, CILP, PLIN4, FZD1, MYO1G, FILIP1L, PLXDC2, KHDC4, ZYX, DNM1L, MICAL1, PHLDB1, NUCLEOLIN, SLC16A3, LANCL2, HAT1, FYB1, CD276, NELFCD, ENPEP, MLH1, NOL9, ARAP1, TSFM, SCARF2, RAB11FIP5, CBX8, LGALS1, DCN, PDIA6, CDH11, GTF3C3, MYO5A, SIPA1L2, TTC4, LNPEP, COL8A1, REXO4, DDX50, RUVBL1, DFFA, MXRA5, LPXN, DUSP11, MTA1, IFT52, TRIO, AATF, MRPS23, EHD2, TPM2, SLC12A4, AOC3, CNN1, TRMT2A, SRPK1, MYOF, LHFPL2, DAPK3, PIEZO1, PHLDB2, CNPY3, SFXN3, FLNC, LZTFL1, TNS1, CUL4B, UCHL3, ARMC10, LOXL4, SMTN, SUPT16H, ITGA11, FKBP8, CEMIP2, NUTF2, FHIT, BASP1

Column: 41698_2024_519_MOESM9_ESM.xlsx-Sheet1-Gene
Genes (191): NUF2, ATP1A1, PDS5B, NOTCH3, PPP2R1B, KIF5A, STXBP1, AKR1C3, CRYBG3, DST, TNS2, PTPRU, MKI67, SAMHD1, APOC2, USP48, PPP1R2, LMF2, HOMER2, USP16, PLEKHS1, PSIP1, CALHM2, IQGAP3, C1orf116, C1orf226, NAALADL2, NR3C1, SELENBP1, ACAP2, CDC42BPA, GRAMD4, CKAP2, FAF1, ATP11C, SHMT1, UBXN7, RPL28, OSGEP, HMCES, HSPA9, PCYOX1L, APOB, TYW5, PLEKHF2, SACK1D, COL6A3, THEM6, HMMR, DNM1, TCF12, DHFR, KIAA1217, NOVA2, CRIP2, TACSTD2, ZBTB21, CRABP1, KRT85, P4HTM, FYTTD1, CDK1, COBL, S100A12, SENP5, CHAF1B, REPS2, PBK, DMXL1, ALDH5A1, MBD4, CRIP1, MUC1, BDH1, SACS, RTF2, MISP3, NDC80, SYNGR3, SLC17A5, SPC24, MGMT, TRPS1, RPS6KA1, MORF4L2, CYFIP2, POLE3, WWTR1, LAMA1, RABL3, GPRIN1, DPYSL2, NAGLU, HACD2, ATP12A, MORC3, ACOT11, RPL18, NCKIPSD, DLG1, RPL7A, BRWD1, SLC35F6, PHAX, FNDC3A, TSPAN31, S100A4, HSPB1, RRAS2, GALC, CKAP4, GET1, PLEKHA4, EPHX1, APLF, FAT2, CDK5RAP2, SPC25, CKMT1A, F12, ANPEP, FLG, CCNB1, EEPD1, TSPAN3, FAM162A, TRA2A, SPTBN1, RPL21, OPA1, KDM3B, KIF20A, NAA50, EPB41L1, FCGBP, B3GLCT, ZBED1, CDCA3, ATP1A3, METTL8, TTI1, FBXO38, DPCD, PPP4C, COL6A2, SERINC3, TTI2, ANLN, CCDC9, SCYL2, CADM3, RPL27A, RPL37A, ZFP36L2, LGMN, HIP1R, PIK3R1, TRIM27, RARRES1, PELI2, LRRC8D, FAM8A1, GSN, LRP2, CFI, MME, EEFSEC, RAD21, NOS1AP, TRMT1L, EPHA4, CAMLG, MGST3, COL4A1, EIF2A, NFIC, PCYT1A, COL6A1, VPS54, PC, CPD, ATXN1, AKAP11, IL1RAP, RAB6B, AGPS, NEK7, ALPP, CRYAB, HSPBP1, EMC9

Column: 41698_2024_519_MOESM10_ESM.xlsx-Sheet1-GeneID
Genes (210): GPR55, ADGRF3, HNRNPCL1, ATP5MC2, H2BC11, FLT1, RUFY4, MRTO4, KNDC1, USP27X, SUGP2, NME1-NME2, TMEM268, TLE6, MAP1LC3A, TMEM170A, ZNF75D, RAD51AP1, ST6GAL1, COLQ, SULT4A1, LRRN1, PPIP5K2, MTFR1L, B4GALT6, ABCA8, KLHDC1, PABIR3, PPP1R21, GCH1, C1QTNF7, AP3M1, MTCP1, FAM186B, BCL2L2, TM2D3, LPAR3, ENTPD8, CNTN3, BCORL1, CARD14, NEMP2, TRIM55, ERP27, L2HGDH, TMEM39A, ZNF132, VTI1B, FAM120C, CGAS, AKAP5, CPNE5, TAF4B, PLA2G2D, P2RX6, DRC3, H2AC17, SLC31A1, MIPEP, TMBIM4, TRABD2B, TBX21, SLFN11, CYP51A1, CALHM6, RSPO4, SLC23A3, FBXL17, AKR1C2, CADM1, TIRAP, MINDY4, ACER2, FMN1, PHF19, SSTR2, APOLD1, ZNF157, CLIC2, PMEPA1, EIF2S3, CHRAC1, NAA35, ZNF510, GK, TRAPPC6B, FSTL3, SPN, CYP1B1, LTBP3, RNF138, SPCS1, C9orf85, MSN, SIM2, TBCD, DGAT2, ARHGAP40, H2AC11, SLC35B3, POLE2, SLC12A8, CFAP90, FBXO43, NEK9, RLN1, CHRDL1, DNAH11, PITPNM2, NUDT3, SIT1, ERLEC1, SGPP1, SRPX2, XK, STAM, SELENOS, SACK1F, SLC35H1, URB1, PHYHIP, DBNDD1, MMP23B, ZNG1F, UCN, GDPD2, PLXNA2, B4GALT1, PTPN21, ABHD14A, DNER, ANO4, CR1, TMUB1, DPP10, PIM2, PLSCR2, STXBP4, SMIM7, RLN2, PCBP2, MOSPD3, ZMYM5, HECTD3, TOMM7, RAB8B, RUMY2, NBPF8, RELT, NFX1, ACOXL, IQCE, CSDC2, TMEM240, BOK, CD3G, DUS4L, PATL2, NLRC5, BLCAP, CDKL1, PDE1A, HNF4G, ABCD4, GPR153, CNTNAP2, TLDC2, HCAR3, TMEM131, MCOLN2, MIEF2, XRCC4, PSD, POGLUT1, KHK, UBE4A, AGRN, PKIG, TRIM69, EYA1, RAB27A, TAP2, CD274, POLL, SQLE, LMF2, RINT1, PARP15, TMEM109, ADAMTS6, SNPH, TMEM38B, FLVCR2, TLE5, SMYD4, ATP5F1E, METTL25, EMC2, PSME2, AVPR2, SEMA4D, LINS1, TRIO, PRPS2, GRK2, WDR54, PMF1-BGLAP, FAXDC2, CXCL11, MEGF9

Column: 41698_2024_519_MOESM13_ESM.xlsx-Sheet2-Gene
Genes (165): IRS1, TRPV2, RNF213, ITGB2, HMCN1, ICAM3, IL16, GPNMB, GMFG, IL4I1, OASL, GBP4, GBP5, FMNL1, SPN, HLA-B, PTPRC, ST6GAL1, LYN, CEP83, RIGI, CYBA, ITGAL, PAWR, ARHGAP25, GIMAP5, OAS3, CIAO2A, IFI35, WARS1, PLEK, GIMAP1, GIMAP7, DOCK8, PLEKHO2, MLKL, FNBP1, LPXN, ARHGEF6, CYP1B1, MRC1, CORO1A, BIN2, TRIM21, FSCN1, SIGLEC1, TRIM22, ITGB7, BTK, VAMP5, TAP1, RSAD2, LCP1, HLA-E, EVL, RCSD1, OAS2, FGL2, HCLS1, ISG20, APOL6, CLIC2, MYO1F, TLR2, ANKRD22, PSTPIP1, HERC5, CASP1, TAPBP, LAIR1, DEF6, ARHGAP30, LILRB4, NPL, SOD2, RAP2B, HLA-DPA1, TAPBPL, HLA-DQB1, LACTB, RENBP, IFIT2, IRF9, IFIH1, HLA-G, CD163, SELENOS, HLA-DMB, HELZ2, IFIT1, HLA-F, EPS8L2, CTSS, DDX60, RAB27A, NCKAP1L, COXFA4L3, HK3, CD44, EPSTI1, PML, CMPK2, IDO1, ACP2, PSTPIP2, FERMT3, LSP1, ANKRD44, CD33, GIMAP8, GPSM3, APOL3, UBE2L6, ZAP70, CD14, ISG15, RASAL3, NMI, B2M, DOK2, INPP5D, TUSC3, GIMAP4, CYBB, APOBEC3G, FBP1, DOCK10, VAV1, ARHGAP45, SAMD9L, APOL2, SQOR, KYNU, DOCK2, CD38, APBB1IP, TNFAIP8, PSME2, GBP1, ACAP1, IFIT3, STAT1, AGR3, FCER1G, FYB1, PSMB10, MAP1A, CGAS, TYMP, PSME1, NCF2, SEC11C, EVI2B, WDFY4, GBP2, WAS, PSMB9, TAP2, HLA-DRA, STX11, NAIP, ITGAX, SASH3, TPPP3, LCP2

Column: 41698_2024_519_MOESM18_ESM.xlsx-Sheet1-GeneID
Genes (45): BTF3, LMF2, TUBGCP6, CKAP4, TSG101, PLCB3, PYCR3, HDAC10, MARVELD2, WDR41, BBS9, RAD17, ZFTRAF1, UTP15, CLDND2, GFM2, CDKN1C, PKIG, BMI1, TSNARE1, XRCC4, AP3B1, DESI1, CWC27, KHDRBS1, RAC1, SREBF2, TMEM167A, INTS15, IFT52, NSL1, DAGLB, EIF3F, ARSK, EIF2AK1, ZBED3, PACC1, TUBA1A, AGGF1, NADSYN1, ZNF219, SELENOO, KIAA0825, CHKB, EPPK1
